Paper: PMC5343028
Source: Rummagene, which extracts columns of genes from supplementary tables. Genes are given as human symbols even where the study used another organism, and not in the table's order.

Column: Table5.XLSX-M_b-Molecules
Caption: vesicular transport, peroxisome, and chemokine signaling pathway, were also differentially regulated upon infection (Table **S5**)  Canonical pathway analysis of differentially expressed proteins  Click here for additional data file
Genes (11): CCL20, SOD2, ICAM1, MTHFD2, YARS2, ACAA1, TNNT1, APOE, NCF1, DPYSL4, PKLR

Column: fcimb-07-00065.nxml--Gene_symbol
Caption: 4 proteins were down-regulated during M. bovis infection. Meanwhile, 23 proteins were up-regulated and **1**  Significantly regulated THP-1 cell proteinsIFIT1SOD2KRT9CCL20IFIT3APOC3ATP6V0CICAM1NCF1MT-ND4TNNT1CLEC3BVPS26AAPOESQSTM1FTH1PLAURRBM17AGTRAPRPL19TUBA8IGF2REP15MYO9BCMTM6SEC61A1PKLRYARS2CCDC124DPYSL4IER3IP1ACAA1CCDC51RPL34MTHFD2RPL13CKAP4SNRPEDERL1CCDC93NDRG1SEC22BSLC1A3LAMTOR2TBC1D9BRPL7RNF20LGALS1TMA7ABRACLKCTD12CTSBMTPNGABARAPL2FABP5TMSB10PEF1FABP4ACTBL2S100A6TMSB4X
Genes (61): ACTBL2, CMTM6, TMSB4X, IER3IP1, RPL7, CLEC3B, SNRPE, SQSTM1, KRT9, CTSB, RPL34, IFIT3, RPL19, DERL1, ABRACL, CCL20, ACAA1, GABARAPL2, YARS2, DPYSL4, REP15, MYO9B, APOE, TMA7, FTH1, LAMTOR2, IGF2, NDRG1, AGTRAP, ATP6V0C, SLC1A3, MTHFD2, TUBA8, PEF1, NCF1, KCTD12, CKAP4, ICAM1, RBM17, TNNT1, SOD2, MTPN, PLAUR, IFIT1, CCDC51, RNF20, LGALS1, S100A6, MT-ND4, FABP5, TMSB10, VPS26A, CCDC124, CCDC93, FABP4, TBC1D9B, APOC3, SEC22B, PKLR, SEC61A1, RPL13
